Paper: PMC5378394
Source: Rummagene, which extracts columns of genes from supplementary tables. Genes are given as human symbols even where the study used another organism, and not in the table's order.

Column: pone.0174808.s001.docx-0-Gene1
Caption: results for published studies[9]. Using phenotype “BMD” and “osteoporosis”, we identified 128 interesting SNPs (**S1 Table**)  Information for the 128 genetic associations.N/A: not available. “Associated P-value”, “Source”, "PMID", “Gene 1” and “Gene 2” are the results of Phenotype-Genotype Integrator (PheGenI) and the “Gene 1” and “Gene 2” represent the nearest genes physically located at two sides of the SNP. "Implicated gene" are the results from Gene Relationships Across Implicated Loci (GRAIL) analysis. PMID: Pubmed ID for association results."RegulomeDB Score" is a scoring scheme of RegulomeDB and represents the source of supporting evidence. Among those, "1f" refers to the evidence from "eQTL + TF binding/DNase peak", “2b” refers to TF binding + any motif + DNase Footprint + DNase peak”, “3a” refers to TF binding + any motif + DNase peak, "4" refers to TF binding + DNase peak, "5" refers to TF binding or DNase peak, "6" refers to the evidence from "other"LCLs: lymphoblastoid cell lines.(DOCX)  Click here for additional data file
Genes (77): DGKB, SMIM21, CSRNP3, HROB, ZNF408, GABPB1, SEMA3C, ALDH7A1, CD38, ARHGAP10, DOK6, HDAC5, INO80, WIF1, PTH2R, RGS8, MPHOSPH6, TNFRSF11B, SPTBN1, ATXN3L, TENM4, PCDH18, DECR1, ADORA3, SP7, INSC, RMP64, MEPE, CTNNBL1, CKAP5, VIT, FSIP1, CDC73, ADAMTS18, FAM3C, TRPC7, JAG1, PITRM1, KCNH5, WNT4, NALF1, MEF2C, FOXL1, ZNF622, BPIFA3, SPP2, VGLL3, TGFBR3, RORA, CCDC170, PRICKLE1, CHM, NETO1, TSPAN7, ZSWIM5, LRP5, EPDR1, IBSP, E2F7, NOTCH4, NR5A2, FAM135B, PCDH10, PTH, TANC1, C10orf90, WLS, LRATD1, TNFRSF11A, SLC4A4, P4HA3, DCDC1, THBD, ESR1, OSBPL1A, DMD, TBC1D8

Column: pone.0174808.s001.docx-0-Gene2
Genes (85): LEMD3, TSBP1, HAO2, DECR1, RSPO3, KLF6, SLC7A11, CKAP5, TNFRSF11B, WLS, INO80, DGKB, RAP1A, BOC, FAR1, WIF1, LRP5, VIT, SP7, FBXO15, IBSP, ADAMTS18, NAV3, CCDC170, ZBTB40, NRSN1, RORA, DOK6, ZNF622, SLC4A4, CD93, FAM135B, SPTBN1, TBC1D8, SP1, ARHGAP10, FSIP1, DCDC1, CD38, DOCK1, BPIFA3, RGS8, SPOCK1, CHM, TGFBR3, CDH13, NBAS, DIRAS3, OSBPL1A, SEMA3C, HROB, C2orf69, LRRC4C, FAM3C, SOST, TANC1, COLEC10, STARD3NL, ZNF516, DMD, NALF1, IPO8, PABPC4L, TSPAN7, HPDL, GALNT3, CRHR1, ESR1, ZNF408, CETN3, NR5A2, KLHL4, JAG1, CTNNBL1, CHMP2B, CDC73, ALDH7A1, P4HA3, RRP15, GABPB1, EGFL6, HDAC5, KCNH5, TNFSF11, SOX6

Column: pone.0174808.s001.docx-0-Implicated_Gene
Genes (75): DOK6, RAB9A, FAM135B, ARL4C, LRP1B, PPME1, RAP1A, SFRP4, CREB3L1, ARHGAP10, DACH2, ESR1, OSBPL1A, TNFRSF11B, CHM, MEF2C, CENPW, FOXL1, WLS, WDSUB1, BTNL2, SLC25A13, ZNF622, WNT4, SLC4A1, KLF6, SPTBN1, POU1F1, CALB1, ALDH7A1, SMIM21, MEPE, JAG1, CRIM1, CCDC170, TNFSF11, SLC4A4, CD93, SEMA3C, CTNNBL1, KIF18A, GALNT3, TNFRSF11A, SOST, E2F7, GABPB2, SOX6, IBSP, SP7, SACK1B, NR5A2, TMTC1, MAPT, DCDC1, CDC73, PTH, FBXO15, CTNNB1, TGFB2, WIF1, DGKB, PPP1R12A, LRP5, KCNH5, TSPAN7, WNT16, PCDH10, RORA, CDH13, VIT, THBS1, SLC7A11, DIRAS3, DMD, ADAMTS18
